Source: Rummagene, which extracts columns of genes from supplementary tables. Genes are given as human symbols even where the study used another organism, and not in the table's order.

Genes (11): BBS9 C12orf57 C2 C3 C4A C5 C6 C7 C9 PLAC8 SUPT20H
Column: v1.xml-Table_I-Unnamed_5

Genes (23): BST2 CYP2E1 DDX60 DHX58 DTX3L EIF2AK2 EPSTI1 HERC6 IFI44L IFIT1 IFIT3 IL21R LY6E MX1 NLRC5 PARP9 PLSCR1 RIGI RSAD2 STAT1 TRIM22 TYMP USP18
Column: v1.xml-Table_II-Unnamed_0

Genes (28): BRCA1 BRD7 COPS5 ELF1 ESR1 GFI1 HDAC3 IKZF3 IRF1 IRF2 IRF3 IRF5 IRF7 IRF8 IRF9 NFATC2 NKX2-3 NR1D1 SATB1 SMARCB1 SP1 STAT1 STAT2 STAT3 TBL1X TBL1XR1 TRIM24 ZNF148
Column: v1.xml-Table_III-Transcription_factor

Paper: PMC3790645
